Paper: PMC8655234
Source: Rummagene, which extracts columns of genes from supplementary tables. Genes are given as human symbols even where the study used another organism, and not in the table's order.

Column: fonc-11-735993.nxml--Genes
Caption: GSE37991. The 26 upregulated and 39 downregulated lipid-related DEGs in total are listed in **Table 1**  The lipid-related DEGs among GSE30784, GSE37991, and TCGAAPOC2ADCY3ACOT7CYP27B1CERS2DHCR7GLAGPX7GPX8GNAI1HSD17B6HACD3LPCAT1MMP1OLR1PCSK9PLPP4PIK3CDPPT1PLA2G7SCARB1SLC16A1SQLESCD5SPHK1SLC2A1ADH1BADCY2AQP7ALOX12ACER1ADIPOQASPGACADSBADH7CYP3A5CYP11A1CAB39LCHPT1CH25HCYP2E1CYP2J2DEGS2EPHX2FABP3GDPD3GPX3GPD1LGPD1HMGCS2LIPEMGLLPLA2G2APLIN1PLIN4PLIN5PLA2G16PTGDSPPARGSLC2A4SLC27A6SORBS1SULT2B1SORT1TM7SF2
Genes (65): GPD1L SLC16A1 PLIN4 SCD5 ADH7 CHPT1 PPARG CYP3A5 PLIN5 DHCR7 GDPD3 TM7SF2 PLPP4 SPHK1 ADCY3 ALOX12 AQP7 LPCAT1 GNAI1 CYP2E1 ACER1 CERS2 SULT2B1 ACOT7 SORT1 PLAAT3 HMGCS2 GLA CYP11A1 CH25H SLC27A6 CYP2J2 SORBS1 ADH1B APOC2 DEGS2 ADCY2 PLA2G7 OLR1 SLC2A1 SQLE ACADSB GPX3 MMP1 FABP3 LIPE MGLL EPHX2 PPT1 PTGDS CAB39L GPD1 PCSK9 CYP27B1 PLIN1 PIK3CD HSD17B6 GPX8 HACD3 ASPG SCARB1 GPX7 ADIPOQ SLC2A4 PLA2G2A

Column: DataSheet_1.xlsx-Sheet1-gene_name
Caption: the lipid-related genes in HNSCC, 37 lipid-metabolic channels and 4 lipid-related signaling pathways ( **Supplementary Files S1**)  List of full lipid-related pathways and the corresponding genes from KEGG database  Click here for additional data file
Genes (28): CEL UGT8 ACOT2 PLA2G4B CYP2R1 ACOT8 CYP3A7-CYP3A51P LSS HMGCL GPAT2 AGPAT1 NPC2 CHKA SLC27A5 HSD17B4 ACAT1 CD36 ACSL1 AKR1A1 SPTLC1 AKT3 SPHK2 ACAA2 CYP21A2 UGCG ACOX1 LEP HSD3B1

Column: DataSheet_1.xlsx-Sheet1-Unnamed_3
Genes (37): CEPT1 SLC27A1 CAMKK2 SPHK1 PTGES3 UGT2B11 HADH B4GALT6 EBP ACOT7 HSD3B2 SCP2 CERS1 BAAT HSD17B4 ADIPOQ CYP51A1 PNPLA2 SPTLC3 PCYT1A PLAAT3 GAL3ST1 CYP46A1 ADCY1 CPT1C AGPAT1 ECI2 CYP27B1 LPCAT3 ACAT2 CYP11B1 ACSL3 HMGCS1 AGPAT2 ACOT2 CETP GPAT4

Column: DataSheet_1.xlsx-Sheet1-Unnamed_4
Genes (33): CYP17A1 PPARGC1A SGPL1 UGT2A1 ACAA1 ACOX2 PLA2G4E SPTLC2 ACOT4 ACOT7 CPT1A ADH1A TM7SF2 CEL ECHS1 SLC27A2 SLC27A5 HMGCS2 ADCY2 ETNK2 AGPAT1 CYP11B2 STARD3 PNPLA3 NEU3 ACSL4 HMGCS1 LEPR CEPT1 AGPAT2 PLAAT3 PCYT1B CYP2R1

Column: DataSheet_1.xlsx-Sheet1-Unnamed_5
Genes (31): HACD2 CYP24A1 PLB1 PLD4 AGPAT3 ACSL5 SLC27A4 SCP2 HADHB CYP4F8 KDSR CDS1 ADRA1A CPT1B FASN MSMO1 CGA ETNK1 ADH1B CHUK THEM4 PNLIP CHPT1 OSBPL5 DEGS2 CYP17A1 AKR1C4 CYP19A1 CEL ACAT1 HMGCS2

Column: DataSheet_1.xlsx-Sheet1-Unnamed_6
Genes (32): PLA2G4F ACER1 ACAT2 PEMT PLA2G4E CYP27B1 CPT1C PNLIPRP1 ADH1C ACOT4 MGLL CPT2 ACSL6 SLC27A5 ACAA1 CERS1 CLPS ADCY3 ADIPOR1 HADHA HSD11B1 MVK CHKB ACOX3 COMT AGPAT5 ACSBG1 NSDHL CYP2U1 CYP7A1 CEPT1 CYP1A2

Column: DataSheet_1.xlsx-Sheet1-Unnamed_7
Genes (31): ADCY5 ACOX1 NEU4 CPT1A CYP2C19 CYP51A1 ACSBG1 ACSL6 HADHA PLA2G2D CYP8B1 PMVK ABCA1 CDIPT PCYT2 PLA2G4E MOGAT1 CYP27A1 PNLIPRP2 SLC27A6 PEMT ADIPOR2 ECHS1 OXCT1 CPT1C CERS3 CYP1A1 LCLAT1 HSD11B2 HSD17B7 ENPP6

Column: DataSheet_1.xlsx-Sheet1-Unnamed_8
Genes (29): CYP27A1 EHHADH LYPLA1 MCAT PRXL2B ADH4 HACD2 PLA2G4D HMGCR ABCA1 CHKB FADS1 ACSBG2 CYP2C8 DHCR24 FABP1 CERS2 CYP1A2 MBOAT2 PLB1 SELENOI ACAA1 SGPP2 CPT1B PNLIPRP3 HMGCLL1 DHCR7 PLAAT3 CD36

Column: DataSheet_1.xlsx-Sheet1-Unnamed_9
Genes (26): AGRP ACAA1 CYP2C9 HACD2 AGPAT1 ADH5 AMACR BDH2 PCSK9 CERS4 MVD ACACA THEM5 ACOX3 PLD3 EBP HACD4 ADCY6 CAB39L PLB1 FABP2 LIPC SGMS2 DHCR24 CYP1B1 MBOAT2

Column: DataSheet_1.xlsx-Sheet1-Unnamed_10
Genes (28): LIPF AGPAT2 CYP2E1 IDI1 PLA2G2E LPCAT4 CYP2B6 ACADM ACSL1 LDLRAP1 HADHA BDH1 MAP3K7 SC5D CERS6 LPIN1 FABP3 HSD17B4 GLYCTK FDFT1 CERS3 PLA2G2D ACACB AKT1 ACOX1 ADCY7 ADH6 CYP3A7

Column: DataSheet_1.xlsx-Sheet1-Unnamed_11
Genes (28): PNPLA6 GPAT4 FABP4 CYP39A1 PLPP4 LIPG CYP2J2 TMEM86B IDI2 LIPA ADH7 ACSL5 ACSL3 OXCT2 CYP2C19 ANGPTL3 CYP2E1 DHCR7 KDSR GOT2 PLA2G2C HADHB AKT2 HSD17B12 MGLL STK11 ACADL CERS5

Column: DataSheet_1.xlsx-Sheet1-Unnamed_12
Genes (24): STRADB OXSM BAAT CYP3A4 MGLL NPC1L1 ACSL1 CYP2C8 PLA2G3 CPT1A FABP5 ACADVL DEGS2 CERS6 ACSL4 ADCY8 HADH HACD3 DGAT1 MYLIP LSS PLA2G4F DGKK CHAT

Column: DataSheet_1.xlsx-Sheet1-Unnamed_13
Genes (23): APOA1 MOGAT3 ACSL3 PLA2G2E ELOVL2 HACD4 NSDHL ALOX15 CPT1B SCP2 STRADA FASN PLAAT3 DEGS1 PLA2G2D CYP3A5 OLAH ADCY9 GPAT2 FABP6 CYP2C9 ACOX1 GALC

Column: DataSheet_1.xlsx-Sheet1-Unnamed_14
Genes (23): CYP2E1 PLA2G4D MECR ACSBG2 APOA2 PLA2G1B SGMS1 APOA1 CPT2 ADORA1 ACER1 PECR CHKA GPAM FABP7 ACSL4 MBOAT1 PLA2G4F CYP7A1 ACSBG1 AKR1D1 CAMKK2 HSD17B7

Column: DataSheet_1.xlsx-Sheet1-Unnamed_15
Genes (22): APOA4 GPAT3 CYP11A1 GDPD1 HSD17B12 ACER2 ACSL6 CHKB DGKA HSD3B7 PLA2G2A ACSBG1 MSMO1 PLA2G2D PRKAG1 BAAT ADRB1 CYP2J2 GBA1 SLC16A1 PPARA CYP4A11

Column: DataSheet_1.xlsx-Sheet1-Unnamed_16
Genes (21): SC5D HACD3 ASAH1 PLA2G2E CYP11B1 ACOX2 PLA2G4A RXRA LYPLA2 DGKB AGPAT2 GLA PRKAG2 ACSL6 PLA2G4D APOB ECI1 MCAT ELOVL5 CYP4A11 ADRB2

Column: DataSheet_1.xlsx-Sheet1-Unnamed_17
Genes (22): MTOR MOGAT3 CH25H SOAT1 CYP11B2 ADRB3 GLB1 ASAH2 PLA2G5 ECHS1 ACAA1 EPHX2 DGKG PLA2G2C ELOVL2 RXRB AGPAT4 APOC1 PLA2G2E PLD4 PRKAG3 SCD

Column: DataSheet_1.xlsx-Sheet1-Unnamed_18
Genes (21): ADCY4 CERS2 CYP7B1 RXRG PLA2G2C PLA2G4E ACAT2 PPT1 G6PC1 EHHADH PLA2G2F ACOT1 MBOAT1 CYP17A1 APOC2 ALOX12 PAFAH1B1 DGKH SQLE PRKAA1 HADHA

Column: DataSheet_1.xlsx-Sheet1-Unnamed_19
Genes (18): PLA2G3 HADHB ENPP7 CYP19A1 DGKQ APOC3 MBOAT2 AKT1 PLA2G2C ELOVL5 PRKAA2 ACACB ALOX5 ALDH2 PLA2G12A ELOVL6 PPARD TM7SF2

Column: DataSheet_1.xlsx-Sheet1-Unnamed_20
Genes (20): GPAT4 SCD5 CYP21A2 APOE PLA2G1B AKT2 IKBKB PPARG PLPP4 ACOX3 SOAT2 ALOX12B ACER2 MTTP HADH PAFAH1B2 ACOT1 PLPP3 PRKAB1 ACSL1

Column: DataSheet_1.xlsx-Sheet1-Unnamed_21
Genes (19): PLA2G3 AKR1C1 APOH ACOX3 DGKK PRKAB2 ACSL3 PLA2G6 ALOX15 ELOVL1 IRS1 FABP4 HMGCS1 ALDH2 PLA2G2A ACACA ARSA PAFAH1B3 LPIN2

Column: DataSheet_1.xlsx-Sheet1-Unnamed_22
Genes (19): PPP2R3B GPAT2 ALOX15B PLA2G4A LPIN3 JAK2 GNAI1 ACADL PAFAH2 HMGCS2 ASAH1 AKR1C2 LCAT ALDH1B1 PLA2G1B HACD1 ELOVL4 ACSL4 PLA2G10

Column: DataSheet_1.xlsx-Sheet1-Unnamed_23
Genes (19): APOA1 PLA2G2A PLPP5 ALDH1B1 GNAI2 ACADM ALDH9A1 LRTOMT PLB1 LEP PPP2R3C LDLR ENPP2 PLA2G5 ELOVL6 PLA2G12B FADS2 NEU1 PLA2G4F

Column: DataSheet_1.xlsx-Sheet1-Unnamed_24
Genes (18): ACADS ALDH3A2 PLA2G2F GNAI3 LEPR PLA2G5 LIPA NEU2 PLA2G1B HSD3B1 ELOVL7 PLA2G4C PPP2CA APOA2 GPX6 ALDH9A1 MBOAT1 TECR

Column: DataSheet_1.xlsx-Sheet1-Unnamed_25
Genes (16): NFKB1 PLA2G2D PLA2G12A LIPC PNLIP JMJD7-PLA2G4B ALDH3A2 PPP2CB AKR1B1 HSD3B2 ELOVL3 SPTLC3 PLA2G2A ACADSB DGKA GNAS

Column: DataSheet_1.xlsx-Sheet1-Unnamed_26
Genes (17): PLA2G4A HSD11B1 DGKB HACD1 APOA5 FADS2 ACSBG1 PPP2R1A ACER3 LPIN1 PLA2G6 NFKBIA PNLIPRP1 ACADVL GGT1 INS LPA

Column: DataSheet_1.xlsx-Sheet1-Unnamed_27
Genes (16): PPT2 PNLIPRP2 PPP2R1B NFKBIB AQP7 PLA2G5 DGKG ACSL6 LPL ACAT1 LCLAT1 HSD11B2 GGT5 PLA2G10 SMPD3 PLTP

Column: DataSheet_1.xlsx-Sheet1-Unnamed_28
Genes (16): PLD1 LRP1 DGKH TECR HPGDS ACAT2 SMPD4 INSR TKFC PPP2R2A PLA2G12B GCDH ABCG5 NFKBIE ME1 HSD17B1

Column: DataSheet_1.xlsx-Sheet1-Unnamed_29
Genes (15): HSD17B3 PPP2R2B PLA2G4D DGKQ ME3 ASAH2 GK PLA2G4C ABCG8 FADS1 IRS1 LRP2 CYP4A22 NPY PLD2

Column: DataSheet_1.xlsx-Sheet1-Unnamed_30
Genes (15): SCD PLA2G2F LRPAP1 LPCAT2 LIPE HACD4 HSD17B2 PPP2R2C JMJD7-PLA2G4B PCK1 PHOSPHO1 GPX1 SPHK2 GK2 ACAA1

Column: DataSheet_1.xlsx-Sheet1-Unnamed_31
Genes (14): GBA2 MOGAT2 PCK2 ACOX1 SCD5 PPP2R3A GLA NPC1 GPX2 CHPT1 PLPP4 STS NPY HADHA

Column: DataSheet_1.xlsx-Sheet1-Unnamed_32
Genes (14): CERK ADIPOR1 NPR1 ANGPTL4 HSD17B12 GPD1L HADHB FADS2 PLA2G12A MECR PLA2G2F PPP2R5B MOGAT3 GPX3

Column: DataSheet_1.xlsx-Sheet1-Unnamed_33
Genes (14): CYP7A1 HSD17B12 GPX5 NPY1R PRKAG2 LPIN1 PLTP LIPC PLA2G10 UGT8 HSD17B7 SMPD1 HADH PPP2R5C

Column: DataSheet_1.xlsx-Sheet1-Unnamed_34
Genes (14): PLA2G12B ACADL ANGPTL8 GPX7 GDPD3 HACD3 ACSL5 LPL ABHD5 SMPD2 PLD3 CYP8B1 UGT2B28 PPP2R5D

Column: DataSheet_1.xlsx-Sheet1-Unnamed_35
Genes (14): DGAT2 UGCG NCEH1 PLA2G2E ACADM PRKAG3 ALDH7A1 PLA2G7 PPP2R5E ACSL5 NR1H3 UGT1A10 PLA2G15 PDE3B

Column: DataSheet_1.xlsx-Sheet1-Unnamed_36
Genes (14): PIK3CA SORT1 PNLIP PPP2R2D ACADS ELOVL2 UGT1A8 UGT8 LPCAT1 CYP27A1 LIPF PLA2G2C PISD POMC

Column: DataSheet_1.xlsx-Sheet1-Unnamed_37
Genes (14): LCLAT1 PIK3CB PLPP1 LTA4H UGT1A7 PPARA ACADSB PNLIPRP1 OXSM HMGCR CERS4 ABCG5 PLA2G12A DBI

Column: DataSheet_1.xlsx-Sheet1-Unnamed_38
Genes (14): UGT1A6 PIK3CD CYP4F3 PLPP2 ABCG8 PPT1 LPCAT4 ACADVL PNLIPRP2 PRKAA1 SREBF1 PLA2G6 SGPP1 LPL

Column: DataSheet_1.xlsx-Sheet1-Unnamed_39
Genes (14): PLPP3 PLA2G10 PLA2G4F AGPAT5 ACSL1 PRKAA2 PECR LTC4S UGT1A5 DEGS1 ACAT1 PIK3R1 SOAT1 FASN

Column: DataSheet_1.xlsx-Sheet1-Unnamed_40
Genes (14): STAR ACAT2 DGAT1 PLA2G2D PLA2G12B PIK3R2 GPX8 ELOVL5 PLPP1 PRKAB1 ACSL3 ACACA UGT1A9 AGK

Column: DataSheet_1.xlsx-Sheet1-Unnamed_41
Genes (13): PLPP2 PLIN1 UGT1A4 AGPS TSPO ACSL4 PRKAB2 GPD1 AGPAT3 SCD PLA2G3 CD36 ALDH7A1

Column: DataSheet_1.xlsx-Sheet1-Unnamed_42
Genes (14): SCD5 GPD2 PRKAG1 PLPP3 ACSL5 AGPAT4 SELENOI UGT1A1 SCARB1 VDAC1 ELOVL6 PLA2G1B ACOX1 PRKACA

Column: DataSheet_1.xlsx-Sheet1-Unnamed_43
Genes (13): PLA2G4C VDAC2 ACSL6 PRKACB PLA2G2A SPHK1 PLA2G4D ACACB PRKCQ SCD5 UGT1A3 ACSL5 AKR1B10

Column: DataSheet_1.xlsx-Sheet1-Unnamed_44
Genes (12): SGPL1 UGT2A2 MLYCD ACSBG2 VDAC3 MAPK8 PRKACG PLPP1 PNPLA2 PLA2G4A ACSBG1 PLA2G2E

Column: DataSheet_1.xlsx-Sheet1-Unnamed_45
Genes (12): MAPK9 PLA2G5 CERS5 PRKG1 CPT1C SOAT2 PLPP2 ACSBG2 GPAM ACOX3 PNPLA7 SRD5A1

Column: DataSheet_1.xlsx-Sheet1-Unnamed_46
Genes (12): SLC27A4 SRD5A2 MAPK10 PRKG2 PLA2G2C PTGDS LPIN3 PLPP3 HACD1 CPT1A B4GALT6 ABCB11

Column: DataSheet_1.xlsx-Sheet1-Unnamed_47
Genes (12): PNPLA2 VAPB JMJD7-PLA2G4B GAL3ST1 MOGAT2 PPT2 PTPN11 LCAT AKR1D1 SLC27A1 CPT1B PTGIS

Column: DataSheet_1.xlsx-Sheet1-Unnamed_48
Genes (11): SULT1E1 SPTLC2 VAPA PNPLA3 ACHE PTGER3 FADS2 CD36 G6PC2 PTGS1 GAL3ST1

Column: DataSheet_1.xlsx-Sheet1-Unnamed_49
Genes (9): PLA2G3 TECR RELA PLPP5 PTGS1 SULT2B1 LIPG OLR1 PTGS2

Column: DataSheet_1.xlsx-Sheet1-Unnamed_50
Genes (8): DGAT2 PLA2G2F CD36 PCYT1A EHHADH PTGS2 UGT2B4 RXRA

Column: DataSheet_1.xlsx-Sheet1-Unnamed_51
Genes (8): RXRB CYP4A11 GPAT3 TSHB PLA2G1B TBXAS1 UGT2B7 SCARB1

Column: DataSheet_1.xlsx-Sheet1-Unnamed_52
Genes (8): PTGES2 LIPF ASPG CYP4A22 TSHR UGT2B10 PLA2G2A RXRG

Column: DataSheet_1.xlsx-Sheet1-Unnamed_53
Genes (7): ACAA1 PLA2G12A PLA2G4A UGT2B15 SLC2A1 DGKZ IRS4

Column: DataSheet_1.xlsx-Sheet1-Unnamed_54
Genes (7): PIK3R3 PLA2G5 SLC2A4 UGT2B17 DGKE SCP2 PLA2G6

Column: DataSheet_1.xlsx-Sheet1-Unnamed_55
Genes (7): ACOX1 PLD1 IRS2 DGKD PLA2G10 HSD17B8 STAT3

Column: DataSheet_1.xlsx-Sheet1-Unnamed_56
Genes (6): STK11 PLA2G12B PLPP1 ACOX2 PLD2 SRD5A3

Column: DataSheet_1.xlsx-Sheet1-Unnamed_57
Genes (6): PLPP2 TNF UGT2A3 CYP4F2 CRLS1 ACOX3

Column: DataSheet_1.xlsx-Sheet1-Unnamed_58
Genes (6): PLA2G4C TNFRSF1A PLPP3 LPCAT2 HSD17B6 CPT1A

Column: DataSheet_1.xlsx-Sheet1-Unnamed_59
Genes (5): DGAT1 AKR1C3 ETNK2 TNFRSF1B CPT1B

Column: DataSheet_1.xlsx-Sheet1-Unnamed_60
Genes (6): DGKI AGPAT5 CYP7B1 CPT1C JMJD7-PLA2G4B TRAF2

Column: DataSheet_1.xlsx-Sheet1-Unnamed_61
Genes (5): CBR1 CPT2 LIPG ETNK1 ADIPOR2

Column: DataSheet_1.xlsx-Sheet1-Unnamed_62
Genes (5): LPIN2 ACADL ACSBG2 CBR3 GPCPD1

Column: DataSheet_2.xlsx-string_interactions-node1
Caption: identified, namely, PPARG, LIPE, SLC27A6, CYP2E1, ADIPOQ, PLA2G16, PLIN1, PLA2G2A, CYP2J2, and SLC2A4 ( **Supplementary Files S2**)  List of protein–protein interaction (PPI) results from 65 lipid DEGs and two key modules within the PPI  Click here for additional data file
Genes (46): SCARB1 SPHK1 ADCY2 PLA2G7 SLC2A4 EPHX2 ACER1 PCSK9 CH25H LPCAT1 TM7SF2 APOC2 DEGS2 GDPD3 PPARG OLR1 GPX3 MMP1 PLPP4 GPX8 PLIN1 CYP11A1 PLIN5 GNAI1 HMGCS2 SCD5 PIK3CD DHCR7 ADIPOQ SLC27A6 PLA2G2A SLC16A1 ADH7 HSD17B6 GPD1 PLIN4 PPT1 CYP2E1 MGLL CAB39L SLC2A1 AQP7 CYP3A5 PLAAT3 CYP2J2 FABP3

Column: DataSheet_2.xlsx-string_interactions-node2
Genes (42): ACOT7 PLAAT3 PLA2G2A ADCY2 PLA2G7 ACER1 CERS2 SLC2A1 GPD1 SORT1 CYP11A1 GPD1L GPX8 CYP2J2 ADH1B LPCAT1 DHCR7 DEGS2 CHPT1 MGLL HMGCS2 PLIN1 CYP27B1 ADCY3 CYP3A5 SQLE SCARB1 TM7SF2 PCSK9 GPX7 ADIPOQ ALOX12 PPARG SLC27A6 ADH7 SULT2B1 LIPE GNAI1 AQP7 SLC2A4 OLR1 GLA
